Paper: PMC12061380
Gene lists read by software from the paper's tables and supplementary files (Rummagene). Names were converted to human gene symbols, whatever the organism studied; row order is not kept.

Column: acd-36-447-s001.pdf-0-Antibody_Molecule_name
Genes (5): ADAM10, CD4, CD8A, ICOS, PTPRC
